Paper: PMC5129657
Gene lists read by software from the paper's tables and supplementary files (Rummagene). Names were converted to human gene symbols, whatever the organism studied; row order is not kept.

Column: v1.xml-Table_3-Down-regulated_Genes
Genes (16): CREB1, ELK1, ELK4, ESR1, GABPA, HNF4A, MAX, NFKB1, NHLH1, NR2F1, PPARG, SP1, TBXT, USF1, YY1, ZNF423

Column: v1.xml-TABLE_4-Up-regulated_Genes
Genes (10): GFI1, HLF, HNF1A, MEF2A, NKX2-5, PAX4, PAX6, PBX1, SOX9, SRF
